Source: Rummagene, which extracts columns of genes from supplementary tables. Genes are given as human symbols even where the study used another organism, and not in the table's order.

Genes (892): SLC61A1, IFI27, SCO2, MNDA, ODC1, PTCRA, TENM2, TSPAN6, MACC1, LY6E, EXPH5, ISG15, TDO2, TLCD3A, RLIG1, AP3B1, IL7R, PARP12, EOMES, RPL22, APOBEC3A, TOMM6, ARHGAP10, IRAK3, SPOCK2, RMND5A, WASL, PVRIG, FERMT3, SCNN1B, TXN, HLA-DQA1, DDX60, FCGR3A, KLF8, ORC6, NUCB2, DBI, HES6, MRTFB, ITGA6, CTRL, ARL14, G0S2, ZBTB47, ENTREP1, NRIP3, COX7C, MYRIP, MTNAP1, EPHB6, TJP3, KLF4, RUNX3, EMC3, GBP3, MEOX2, ZNF57, CD247, KANK4, PADI4, PRF1, ANO8, IL18R1, SAA2, MUC21, PDPN, CD164L2, TNFRSF12A, CD80, U2SURP, OSR1, MYBPH, SAMSN1, TRIM22, THOC7, TNFRSF13B, COL22A1, ZNF823, CYP3A5, PPP4R4, IFIT3, CCL5, KIR2DL1, CCL8, CD3G, MAPK3, RND3, KLK12, PTPRC, GUCY2C, MAL, NEBL, PARP14, GBP6, TMEM184A, HELZ2, PTK7, MARCHF1, CAPNS2, RBBP8NL, CHMP2B, HLA-DRA, FOXA1, DKK4, SLC16A10, ALOX5AP, FAM181A, COX20, SYNE3, PALLD, MAB21L4, ELL3, MAN2B1, COL4A2, PGGHG, HPCAL4, FUT3, TNFRSF4, CARD16, UBD, SLFN5, C1orf116, ABLIM3, DAPL1, CARD11, COX16, LAT2, SLC43A2, CD3E, KRT3, EHBP1, GDPGP1, FURIN, SLURP1, CTSW, OASL, CRYAB, TMEM268, PLAGL1, CPNE3, ID4, RHCG, NSG1, MISP, USO1, MARCKSL1, NPR3, ACP3, SYNC, ZNF683, SP140, GPR4, CYB5A, YAP1, SALL4, INSL3, CSMD2, SLAMF8, ENTPD6, SLC24A3, FAM25G, GNLY, AKNA, UNC93A, LAG3, PGM2, PDE6G, BATF3, LPXN, ITPR2, SLC4A8, DAND5, P2RX6, DLG2, MEIS1, C1QTNF6, CRNN, ESPL1, CYP2C18, GLCE, AQP10, HCK, KRT4, ENPEP, AZI2, NGEF, BARX2, MTMR10, BST2, IFNG, LRBA, TMEM91, EFHD1, GRK3, SECISBP2L, SNX10, BEX4, HSD17B10, HOXC8, TCIRG1, PROC, SLC15A3, ARHGAP4, CTSH, ATP6V1C2, GRAMD1B, TBC1D10C, SPINK5, SDS, IFITM1, SKAP2, MUC15, LONRF1, CNNM1, SCGB2A1, LCP2, UBL3, CCL13, PLEKHG6, P2RY10, CEP126, DCBLD1, SPATA18, LSAMP, NMU, ATP6V0D2, TCP11L2, PDE7A, JAML, DHFR, C1orf21, FTL, RBM47, CIITA, GIPC2, PGM5, XK, GZMH, TRPC1, PELI1, ERBB3, SERP2, RASD2, BSPRY, ALOX12, CARD9, IFI16, TTYH3, CDC42EP3, ZBED2, TYRO3, UQCRQ, FAM25C, TMEM145, DCANP1, ZDHHC19, ZNF662, LYPD1, CD300LF, CD48, STAT4, BATF, GSTA4, UNC13B, NPL, IL27RA, PLAUR, LAMC2, ADAMDEC1, SLC2A6, TNIP3, STAT1, CLIC3, COL4A5, MYO6, ITK, RNF213, HOXC9, HERC5, APPL2, RPL15, BTN3A3, CEP15, ETV7, CCL20, SAP18, IGFBP2, CCDC144A, PCOLCE2, HCLS1, APOC2, CDCA3, CELSR3, ZNF844, C2CD4B, TMEM92, MAL2, LILRB4, ALPK2, SAMD14, PDE12, SASH1, SELPLG, IL24, ZNF425, SH3GL3, CD7, ALDH1B1, INHBA, IDO1, CAVIN2, RASAL3, SELL, KCNF1, SDK2, CD53, HIF1A, DHX58, CYP4F12, IKZF1, XAF1, BOC, CSDC2, S100A7A, GPR171, SLC9A8, ITM2C, CSF2, PIK3CD, SFMBT2, FTH1, SNAI2, ZNF672, LMNB1, IL18RAP, ABI3, PLAAT1, FAM149B1, PLAU, NTF3, BIRC5, H2BC11, KPNA2, LCP1, ITGB6, LY86, CPXM1, RAET1G, KIAA1549L, TEP1, SPP1, SOD2, GFI1, MMP1, CSAG3, RGL4, ABCA4, TMPRSS11D, COX6B2, LCK, CA2, SIGLEC10, FRAS1, TMPRSS11B, LAP3, HAMP, TLN2, DNAH17, STARD4, LYPD3, SLX1B, TMPRSS11A, MARCO, ARC, AKR7A3, CCR7, SDSL, APOC1, CXCL1, RPRM, NEK6, QPRT, CTLA4, ITGAL, BOP1, NFE2, MYH14, RAP2A, HLA-F, CETP, OTX1, ISCA2, AUH, NFIX, REC8, FLG, IL2RG, IDE, PACSIN1, CYP3A4, OAS3, AHSP, SPRR2D, MSANTD3, RTP3, TGFBR3, TANC2, PLEK, WARS1, C3, PNMA3, SLK, SOX11, CDH13, SPI1, ITGAV, LAIR2, RHEX, WWTR1, GPR183, WDR26, CNPPD1, GPR65, STARD3NL, TLR2, RAB29, ARHGEF26, CD28, SP100, BTN3A1, ADAM10, KRT86, PARP9, HLA-B, APP, DOCK10, STK39, IGFN1, TGM2, PXDN, IL36A, STK10, LPIN1, CHST13, PARP8, ABI3BP, MMAB, DENND1C, SH3BGRL2, CYTH4, ZBTB32, MEGF6, PLSCR1, TNFRSF19, MMP12, NPW, CCL4L1, P3H2, SERPINA5, SLC7A6OS, CD83, LILRB2, RPS13, CSTB, CD27, MSLN, PLA2G7, ADGRG5, HLA-DPA1, HOXC13, GSTM3, SETMAR, OAS2, TXNL4A, PTK6, BCAS4, MYO5B, ZBTB7C, HOXA5, CXCL6, TNF, GSTM5, BATF2, H2AC14, FOLR3, RRAGD, SAMD9L, GNG8, SLC16A3, ETFDH, PHLDB2, RBP1, ZNF831, TM4SF19, IFI35, PSMB9, IFIH1, HPDL, TMEM176B, SCEL, TYMP, NOCT, CCL3L3, LTA, IL2RB, KIF21B, MMP10, LY6G6C, PGD, EDAR, POLR2I, NUP62CL, GREM2, CAMKV, CATSPER1, CKMT1B, GLDN, SORT1, AIM2, CYP4F22, GCNT1, IL17D, MT1F, CPA6, GREM1, RUMY4, RRAS2, CCDC6, TP53INP2, CD96, AKR1B10, ZNF185, TAMM41, FST, ADGRE2, GBP1, DDAH1, SPNS2, RIGI, ACAP1, PPIL6, RARRES2, FCHO2, ANKRD46, ZNF750, FAM3B, PDLIM7, PANX2, FHDC1, BIRC3, IRF1, CD2, FEZ1, FRK, CGNL1, MMP11, NDUFC1, DTX3L, DUSP1, CXCL10, CIPC, DDX60L, SOCS1, CXCL2, ABO, LYVE1, COMP, SLC52A1, KRT33B, CXCL13, MANSC1, TENT5C, CD3D, MCUR1, ARHGAP9, PIM2, EVI2B, ZBP1, SPACA9, C15orf62, PTPRO, RALGPS1, CGB1, ENOPH1, IL10RA, PARVG, TRIP10, CHTF18, CDKN3, MEGF9, KRT13, MYO1B, SASH3, HAVCR2, PPP2R5A, AIF1L, FOXM1, GBP5, ATP8B4, DDHD1, SLC2A3, FOXRED2, RAG1, TAP1, ICOS, EPHX1, CD6, CDX1, IFIT1, PLA2G4A, SELENBP1, SPINK7, AXIN2, TMBIM4, NLRC3, NCKAP1L, PTPN7, CLPX, LAMP3, PCYOX1, CCL19, RPS23, KRT1, MAOB, EGFL6, TRIM21, TREM1, IFNAR2, SMIM19, MSRA, SRGN, PHLPP1, GATA3, FAT1, ASPG, MYO5C, MUCL3, AADACL2, TMEM44, OAS1, TLX1, SP110, IRS1, ST3GAL2, FAM3D, GZMB, GGT6, CEMIP2, TASL, STAP1, CRACDL, PAX9, KLHL5, SUSD1, PTHLH, TNFRSF9, CASP5, SLAMF6, TSPAN10, CYP2C19, HCST, CYP2J2, PPL, AUNIP, APOBEC3H, ITGAX, MAMDC2, HOXB5, AOAH, NFKBIE, P2RX1, KCNH3, MMP13, DNASE1L3, IFIT2, MYCBP2, TECR, ANKRD20A1, SLC31A1, CFB, MOB3A, TINAGL1, PARP15, KAT2B, POPDC3, ITGA2, CXCR3, RUNX1, NECTIN4, LAMA3, ARL1, H2BC9, SNRNP40, SIGLEC14, MCEE, RBP7, ABHD14B, TTC22, CEACAM7, COBL, PHACTR2, GRAMD1A, TMT1A, MAP3K8, EXOSC2, NFATC4, KLK13, KLRF1, CTSD, CARMIL2, CCR4, CLEC12A, NOS1AP, GPRIN1, GZMA, SLC11A1, PRDM8, SPTBN2, HLA-DMA, TLR1, ADGRG6, HECTD1, CRTAC1, FCMR, FCRLA, ABHD5, IL12RB2, SIM2, SCARA5, XDH, ORAI1, TNFSF13B, SIRT1, SHROOM3, CHMP4C, DPT, ANKFN1, BAG2, TEK, ANKRD6, B4GALNT1, SERPINB4, CYBRD1, MPP7, MMP7, KIRREL1, PGAP4, DCAF12, CGAS, NEK2, RHPN2, YOD1, DYNLRB2, HAS3, PIF1, CITED2, USP18, LRP4, ICAM3, DKK1, CD226, SLC6A2, DBNDD1, IFI44L, FBN2, GPRC5A, NDNF, CIP2A, SCG5, EMP1, FBXO6, CXCR5, ADH7, KNL1, SH3D19, APOBEC3F, IFI44, RSAD2, CLEC4G, ADAM12, SPOCD1, FAM162A, ADARB2, MMP3, MMP9, LILRB3, CD19, CD38, HOXB7, PPARGC1A, SHD, CGN, GRAP2, EPSTI1, ISOC1, PYHIN1, DLX3, EAF1, ACOT9, BBOX1, EBI3, NKG7, NFIA, NFE2L3, ZDHHC13, ATXN7L1, LHX1, LILRB1, CLEC4A, CXCL8, APCDD1L, SFTA2, STRADB, EPB41L4A, AGMAT, POSTN, FCER1A, PTPRCAP, EPHX2, GDF10, CYP27B1, EPHX3, CCL11, RIPOR2, SH2D2A, ATG9B, RAC2, PLAAT4, CBR3, LTB, PITHD1, MAGED4, GPR55, SCIMP, CST1, IDNK, ITGA1, PEG3, IFI30, PODXL2, GCNT3, HOPX, OSBPL7, OLR1, FPR3, TGM5, RCL1, NDUFB1, ECHDC3, SESN3, TENT5B, LY75, GRINA, DOK3, PDP1, ANO10, HPGD, CST7, HLF, SEL1L3, ALDH3A2, BEX2, KIAA0232, SPRYD7, FCN1, STAU2, ZNF273, A2ML1, DSG2, METTL25B, FAM241B, ARRDC5, CNKSR3, MICB, PCDH17, MYLIP, CDH15, F2RL3, PLEKHA7, SLIT3, RASSF9, DIPK2A, HOXD10, ANKRD35, FCGR1A, TALDO1, MUC16, PFKFB4, SLC38A3, PILRA, IL32
Column: pone.0035276.s001.xlsx-Blad1-Table_S1_Diffferentially_expressed_genes
Caption: in tumours and 756 of these were differentially expressed by more than two fold (**Table S1**)  Significantly differentially expressed genes between cancer and control samples. Table of differentially expressed genes from analysing the 43 selected samples. Table includes average signal for the two groups, p values and fold changes.(XLSX)  Click here for additional data file

Paper: PMC3328434
